Paper: PMC10068332 (part 2 of 2)
Source: Rummagene, which extracts columns of genes from supplementary tables. Genes are given as human symbols even where the study used another organism, and not in the table's order.

Column: EMBJ-42-e110496-s014.xlsx-ARED2_analysis-Gene_Symbol
Caption: location of these elements within the transcripts using the ARE‐containing mRNA database (ARED, Dataset **EV16**)  Dataset EV16  Click here for additional data file
Genes (373): ABCC1, ABCC5, ACAD10, ACOT9, ACSL3, ACTR10, ACTR3, ADARB1, ADD1, ADSL, AFTPH, AGAP3, AGFG1, AHI1, AKR1A1, ALKBH6, AMDHD2, ANAPC10, ANKS3, ANP32E, ANXA5, AP1G1, AP3M1, AP3S1, ARHGAP17, ARIH2, ASPH, ATAD3B, ATAT1, ATG10, ATP10D, ATP11B, ATP2C1, ATP6V1H, ATP7B, ATP9B, ATXN2L, ATXN3, ATXN7, AZIN1, BANP, BARD1, BCL2L13, BCLAF1, BICD1, BICD2, BIN3, BLTP1, BRD8, C1RL, C9orf85, CAPRIN2, CARD16, CBFA2T2, CCDC66, CCDC7, CCDC88A, CCNI, CCNY, CD44, CDC16, CDC27, CDC45, CDK11A, CENPN, CEP164, CEP70, CFAP44, CHD1L, CHD2, CIT, CLOCK, CMIP, CNOT8, COP1, COQ6, COX5A, CSGALNACT2, CTDSPL2, CTSC, CUL9, CYP2R1, CYRIB, DAP3, DBF4, DCAF17, DDHD1, DDX11, DDX21, DDX31, DDX47, DENND1A, DENND4B, DFFB, DGCR2, DGUOK, DHX29, DLG1, DLST, DNAAF11, DNMT3B, DPH5, DROSHA, DSN1, DTNB, DUSP22, DYNC1LI2, EIF2AK1, EIF2AK2, EIF4G1, EIF4G3, ELF4, ELL2, ELMOD3, EME1, EMSY, ENTPD6, EPB41, ETFA, EXD2, EXO5, EXOG, FAAP20, FADS3, FAM120B, FAM135A, FAN1, FANCI, FGGY, FLNB, FNBP1, FNTA, FOXK2, FOXM1, FOXN2, FRMD8, GAPVD1, GCSH, GLCCI1, GLYR1, GMPPA, GMPPB, GNPDA2, GOLGB1, GTF3C2, GUCD1, GUF1, HAUS4, HELQ, HEMK1, HENMT1, HERPUD2, HLTF, HM13, HMGN2, HNRNPA2B1, HP1BP3, HPS1, HTT, IDE, IFT122, IFT74, IKBKB, IL1B, IL4R, INPP5F, INTS2, IQGAP1, IQGAP3, ITGB1, ITPR1, JKAMP, KANSL1L, KHDRBS1, KIAA0232, KIF9, KRIT1, LAMP1, LARP4, LATS1, LCOR, LDHA, LEPROTL1, LETMD1, LIN54, LIX1L, LONP2, LRRCC1, LTBR, LYRM1, MAD1L1, MAP4, MAP4K4, MAPK8IP3, MAPKAPK5, MARK2, MARK3, MBD4, MDM2, MED14, MED23, MEF2D, MELK, METTL8, METTL9, MICAL2, MLLT10, MON2, MORF4L1, MROH1, MTA1, MTMR10, MTMR14, MTO1, NAA40, NAF1, NAP1L1, NCF2, NCOA4, NCOA6, NDUFAF5, NDUFB5, NEK1, NF2, NFATC2, NIN, NIT2, NPC2, NR1H3, NT5C2, NUDT13, NUP50, ODF2L, OXR1, P2RX4, PACRGL, PAFAH1B2, PAIP1, PARPBP, PBRM1, PCGF6, PCNT, PDLIM2, PGAP2, PHF12, PHF3, PHTF1, PHYH, PI4KA, PICALM, PIGF, PIGK, PIGT, PIK3C2A, PIKFYVE, PLAGL1, PLEC, PNISR, POLK, POLL, PPARA, PPIA, PPIP5K2, PPP1R12A, PPP2R5A, PPP6R2, PPP6R3, PRDM10, PRDM2, PRKDC, PRMT9, PSMA3, PSMA4, PTPN18, PTS, PUM1, PUM2, QKI, QTRT2, RAB31, RABGAP1L, RAD17, RAD51, RAD51C, RALGAPA1, RBBP6, RBM27, RBMS2, RCOR3, REPS1, RGP1, RGPD1, RIC1, RICTOR, RNF10, RNF14, RNF144A, RNF170, RPL21, RPN2, RREB1, RRM1, RUFY3, SATB1, SBDS, SCMH1, SEC11A, SEC31A, SEC31B, SEMA4D, SEMA6C, SH3KBP1, SKP2, SLC25A13, SLC25A33, SLC29A1, SLC30A6, SLC4A7, SLC7A6, SLC9D1, SMARCC1, SMARCC2, SMC4, SNRPB, SNX14, SOS1, SRSF5, ST7L, STAG1, STAG2, STAU1, STT3B, STYXL1, SUMF2, SYNE2, TBL1XR1, TIPIN, TK2, TMEM14B, TMEM185A, TMEM218, TMEM234, TPCN2, TRA2A, TRAPPC10, TRAPPC8, TRERF1, TRIM26, TRIM41, TRIP12, TRRAP, TTC27, TXLNA, UBR5, UIMC1, UNKL, USP20, USP25, USP3, VPS29, WT1, XPNPEP1, XPNPEP3, XRRA1, ZBTB21, ZC3H11A, ZDHHC20, ZMAT3, ZMYND8, ZNF346, ZNF611, ZNF655, ZWILCH

Column: EMBJ-42-e110496-s014.xlsx-ARED2_analysis-Ensembl_Gene_ID
Caption: location of these elements within the transcripts using the ARE‐containing mRNA database (ARED, Dataset **EV16**)  Dataset EV16  Click here for additional data file
Genes (371): ABCC1, ABCC5, ACAD10, ACOT9, ACSL3, ACTR10, ACTR3, ADARB1, ADD1, ADSL, AFTPH, AGAP3, AGFG1, AHI1, AKR1A1, ALKBH6, AMDHD2, ANAPC10, ANKS3, ANP32E, ANXA5, AP1G1, AP3M1, AP3S1, ARHGAP17, ARIH2, ASPH, ATAD3B, ATAT1, ATG10, ATP10D, ATP11B, ATP2C1, ATP6V1H, ATP7B, ATXN2L, ATXN3, ATXN7, AZIN1, BANP, BARD1, BCL2L13, BCLAF1, BICD1, BICD2, BIN3, BLTP1, BRD8, C1RL, C9orf85, CAPRIN2, CARD16, CBFA2T2, CCDC66, CCDC7, CCDC88A, CCNI, CCNY, CD44, CDC16, CDC27, CDC45, CDK11A, CENPN, CEP164, CEP70, CFAP44, CHD1L, CHD2, CIT, CLOCK, CMIP, CNOT8, COP1, COQ6, COX5A, CSGALNACT2, CTDSPL2, CTSC, CUL9, CYP2R1, CYRIB, DAP3, DBF4, DCAF17, DDHD1, DDX11, DDX21, DDX31, DDX47, DENND1A, DENND4B, DFFB, DGCR2, DGUOK, DHX29, DLG1, DLST, DNAAF11, DNMT3B, DPH5, DROSHA, DSN1, DTNB, DUSP22, DYNC1LI2, EIF2AK1, EIF2AK2, EIF4G1, EIF4G3, ELF4, ELL2, ELMOD3, EME1, EMSY, ENTPD6, EPB41, ETFA, EXD2, EXO5, EXOG, FAAP20, FADS3, FAM120B, FAM135A, FAN1, FANCI, FGGY, FLNB, FNBP1, FNTA, FOXK2, FOXM1, FOXN2, FRMD8, GAPVD1, GCSH, GLCCI1, GLYR1, GMPPA, GMPPB, GNPDA2, GOLGB1, GTF3C2, GUCD1, GUF1, HAUS4, HELQ, HEMK1, HENMT1, HERPUD2, HLTF, HM13, HMGN2, HNRNPA2B1, HP1BP3, HPS1, HTT, IDE, IFT122, IFT74, IKBKB, IL1B, IL4R, INPP5F, INTS2, IQGAP1, IQGAP3, ITGB1, ITPR1, JKAMP, KANSL1L, KHDRBS1, KIAA0232, KIF9, KRIT1, LAMP1, LARP4, LATS1, LCOR, LDHA, LEPROTL1, LETMD1, LIN54, LIX1L, LONP2, LRRCC1, LTBR, LYRM1, MAD1L1, MAP4, MAP4K4, MAPK8IP3, MAPKAPK5, MARK2, MARK3, MBD4, MDM2, MED14, MED23, MEF2D, MELK, METTL8, METTL9, MICAL2, MLLT10, MON2, MORF4L1, MROH1, MTA1, MTMR10, MTMR14, MTO1, NAA40, NAF1, NAP1L1, NCF2, NCOA4, NCOA6, NDUFAF5, NDUFB5, NEK1, NF2, NFATC2, NIN, NIT2, NPC2, NR1H3, NT5C2, NUDT13, NUP50, ODF2L, OXR1, P2RX4, PACRGL, PAFAH1B2, PAIP1, PARPBP, PBRM1, PCGF6, PCNT, PDLIM2, PGAP2, PHF12, PHF3, PHTF1, PHYH, PI4KA, PICALM, PIGF, PIGK, PIGT, PIK3C2A, PIKFYVE, PLAGL1, PLEC, PNISR, POLK, POLL, PPARA, PPIA, PPIP5K2, PPP1R12A, PPP2R5A, PPP6R2, PPP6R3, PRDM10, PRDM2, PRKDC, PRMT9, PSMA3, PSMA4, PTPN18, PTS, PUM1, PUM2, QKI, QTRT2, RAB31, RABGAP1L, RAD17, RAD51, RAD51C, RALGAPA1, RBBP6, RBM27, RBMS2, RCOR3, REPS1, RGP1, RGPD1, RIC1, RICTOR, RNF10, RNF14, RNF144A, RNF170, RPL21, RPN2, RREB1, RRM1, RUFY3, SATB1, SBDS, SCMH1, SEC11A, SEC31A, SEC31B, SEMA4D, SEMA6C, SH3KBP1, SKP2, SLC25A13, SLC25A33, SLC29A1, SLC30A6, SLC4A7, SLC7A6, SLC9D1, SMARCC1, SMARCC2, SMC4, SNRPB, SNX14, SOS1, SRSF5, ST7L, STAG1, STAG2, STAU1, STT3B, STYXL1, SUMF2, SYNE2, TBL1XR1, TIPIN, TK2, TMEM14B, TMEM185A, TMEM218, TMEM234, TPCN2, TRA2A, TRAPPC10, TRAPPC8, TRERF1, TRIM41, TRIP12, TRRAP, TTC27, TXLNA, UBR5, UIMC1, UNKL, USP20, USP25, USP3, VPS29, WT1, XPNPEP1, XPNPEP3, XRRA1, ZBTB21, ZC3H11A, ZDHHC20, ZMAT3, ZMYND8, ZNF346, ZNF611, ZNF655, ZWILCH

Column: EMBJ-42-e110496-s003.xlsx-Final_MCODE-Symbol
Caption: the top hits being cell cycle, RNA metabolism, and membrane trafficking (Fig 5C, Dataset **EV5**)  Dataset EV5  Click here for additional data file
Genes (240): A2M, ABCA7, ABCC1, ABCC5, ACTR10, ACTR3, AFDN, AGFG1, AGRN, AKT3, ANAPC10, ANK2, AP1G1, AP3M1, AP3S1, APC2, ARIH2, ARRB2, ATG10, ATXN2L, AURKA, BARD1, BAX, BCL11B, BCLAF1, BIN3, BLM, BRD8, CACNB4, CASP8, CBX5, CCND3, CD44, CDC16, CDC25A, CDC27, CDC45, CDK4, CDK7, CEP164, CEP70, CHD1L, CIT, CNIH3, CNOT8, COL6A3, COP1, CSNK1D, CTIF, CTNNB1, D2HGDH, DDB2, DDX11, DHX29, DLG1, DLST, DNM1, EEF1D, EGLN2, EIF4A1, EIF4G1, EIF4G3, EIF6, ELL2, EME1, EPB41, ERCC2, ETFA, ETV4, EXD2, FAN1, FANCI, FDPS, FER, FGFR3, FIS1, FNBP1, FOXM1, GAPVD1, GFPT2, GINS1, GLI1, GMPPB, GNAO1, GNAS, GPHN, GPSM2, HAUS4, HDAC10, HDAC11, HLTF, HNRNPA2B1, HTT, IDE, IKBKB, IL1B, INTS14, INTS2, IQGAP1, IQGAP3, ITGA7, ITGB1, ITGB4, ITGB5, ITPR1, KARS1, KHDRBS1, LAMP1, LARP7, LDHA, LIN37, LIN54, MAP2K4, MAP4K4, MARK3, MDM2, MED1, MED14, MED23, MED4, MEF2D, MORF4L1, MPDZ, MSH5, MTMR14, NCOA6, NEK1, NF2, NFATC2, NFATC4, NOLC1, PAIP1, PALLD, PARD3, PARPBP, PATJ, PBRM1, PC, PCNT, PFDN5, PGAP2, PI4KA, PICALM, PIGK, PIGT, PIK3C2A, PIKFYVE, PLEC, POLK, POLR2G, PPARA, PPIA, PPM1D, PPP1R12A, PPP2R1B, PPP2R5A, PPP6C, PRC1, PRKCD, PRKDC, PRPS1, PSMA3, PSMA4, PSMD11, PTK2, PTPN13, PUM1, PUM2, QKI, RAB31, RACGAP1, RAD17, RAD51, RAD51C, RAD54L, RBX1, RICTOR, RNF14, RNF168, RRM1, SAE1, SEC31A, SEC31B, SEM1, SETMAR, SF3A3, SF3B1, SH3KBP1, SIN3B, SKP2, SLC15A3, SLC15A4, SLC4A7, SMARCC1, SMARCC2, SMC4, SNAPC5, SPOP, STAG1, STAG2, STAU1, STYXL1, SYNE2, TBL1XR1, TCF12, TCF4, TEAD1, TIPIN, TNFRSF11B, TNNT2, TNRC6B, TPCN2, TPD52L1, TPM1, TPX2, TRAPPC10, TRAPPC6B, TRAPPC8, TRAPPC9, TRIP10, TRIP12, TRRAP, TUBB6, TXNRD2, UBA2, UBE2C, UBE2G1, UBE2K, UBR5, UGP2, UIMC1, USP3, WASF3, WT1, XRCC3, YIPF6, YTHDF3, YWHAE, ZEB1, ZWILCH

Column: EMBJ-42-e110496-s019.xlsx-Summary-geneSymbol
Caption: or < −0.1, we observed 555 splicing events for 493 transcripts (Fig 5B, Dataset **EV2**)  Dataset EV2  Click here for additional data file
Genes (740): ABCA7, ABCC1, ABCC5, ABI2, ACAD10, ACOT9, ACSL3, ACTR10, ACTR3, ADARB1, ADD1, ADGRG1, ADGRL3, ADSL, AFDN, AFTPH, AGAP3, AGER, AGFG1, AGRN, AHI1, AKAP10, AKIRIN1, AKR1A1, AKR1E2, AKR7A2, AKT3, ALKBH6, AMDHD2, ANAPC10, ANK1, ANK2, ANKS3, ANP32E, ANXA5, ANXA8L1, AP1G1, AP2S1, AP3M1, AP3S1, APBB2, APC2, ARHGAP11B, ARHGAP17, ARHGAP8, ARIH2, ARRB2, ASNSD1, ASPH, ATAD3B, ATAT1, ATG10, ATG4D, ATP10D, ATP11B, ATP2C1, ATP5F1C, ATP6V1H, ATP7B, ATP9B, ATXN2L, ATXN3, ATXN7, AURKA, AZIN1, BANP, BARD1, BAX, BCL11B, BCL2L13, BCLAF1, BICD1, BICD2, BICRAL, BIN3, BLM, BLTP1, BMAL2, BNC2, BOC, BOK, BRD8, C11orf58, C1RL, C9orf85, CACNB1, CACNB4, CADPS2, CAPRIN2, CASP8, CATSPER1, CBFA2T2, CBX5, CCDC169, CCDC18, CCDC62, CCDC66, CCDC7, CCDC74A, CCDC88A, CCND3, CCNI, CCNT2, CCNY, CD34, CD40, CD44, CDC16, CDC25A, CDC27, CDC45, CDK11A, CDK4, CDK7, CENPN, CEP164, CEP192, CEP70, CERS4, CFAP44, CHCHD7, CHD1L, CHD2, CHMP4C, CHN1, CIT, CLNS1A, CLOCK, CLPTM1, CLSTN1, CLTCL1, CMIP, CNIH3, CNOT8, COBLL1, COL6A3, COMMD7, COP1, COQ6, COQ9, COX5A, COX6C, CRIM1, CSGALNACT2, CSNK1D, CTDSPL2, CTIF, CTNNB1, CTNNBIP1, CTSC, CUL9, CYP2R1, CYRIB, D2HGDH, DALRD3, DAP3, DBF4, DBI, DCAF17, DDB2, DDHD1, DDX11, DDX21, DDX31, DDX42, DDX47, DDX49, DENND1A, DENND4B, DEPDC1, DFFB, DGCR2, DGUOK, DHRS11, DHX29, DLG1, DLST, DMKN, DNAAF11, DNM1, DNMT3B, DPH5, DPM2, DPY19L2, DRC11, DROSHA, DSN1, DTNB, DUSP22, DYNC1LI2, EDIL3, EEF1AKMT2, EEF1D, EGLN2, EIF2AK1, EIF2D, EIF4A1, EIF4G1, EIF4G3, EIF6, ELF4, ELL2, ELMOD3, ELP5, EMC1, EMC7, EME1, EMSY, ENOX2, ENTPD6, EPB41, EPB41L5, ERCC2, ETFA, ETV4, EXD2, EXO5, EXOG, FAAP20, FADS3, FAM120B, FAM131A, FAM135A, FAM169A, FAM219B, FAM76A, FAN1, FANCI, FDPS, FER, FGFR3, FGGY, FHL3, FIS1, FKBP15, FKBP1B, FLNB, FNBP1, FNTA, FOXK2, FOXM1, FOXN2, FRMD8, GADD45B, GAPVD1, GCSH, GFPT2, GINS1, GIPC1, GLCCI1, GLI1, GLP2R, GLYR1, GMPPA, GMPPB, GNAO1, GNAS, GNPDA2, GOLGB1, GOLT1B, GPHN, GPR157, GPR180, GPSM2, GSDMB, GTF3C2, GUCD1, GUF1, H2AZ2, HAUS4, HDAC10, HDAC11, HDX, HELQ, HEMK1, HENMT1, HERPUD2, HLTF, HM13, HMBS, HMG20B, HMGN2, HNRNPA2B1, HNRNPM, HP1BP3, HPCAL1, HPS1, HSD11B1L, HTT, IDE, IFI6, IFT122, IFT74, IKBKB, IKZF4, IL1B, IL4R, IL6ST, INIP, INPP5F, INTS14, INTS2, IQGAP1, IQGAP3, ITGA7, ITGB1, ITGB4, ITGB5, ITPR1, JKAMP, KANSL1L, KANSL2, KARS1, KCNC4, KGD4, KHDRBS1, KHDRBS3, KIAA0232, KIF9, KLF7, KRIT1, LAMP1, LARP4, LARP7, LAT, LATS1, LCOR, LDHA, LEPROTL1, LETMD1, LIN37, LIN54, LIPT1, LIX1L, LMBR1L, LONP2, LPGAT1, LRRC23, LRRCC1, LTBR, LYRM1, MAD1L1, MAP2K4, MAP4, MAP4K4, MAPK8IP3, MAPKAPK5, MARF1, MARK2, MARK3, MDM2, MED1, MED14, MED23, MED4, MEF2D, MEIS1, MELK, METTL27, METTL8, METTL9, MFAP3L, MFAP5, MFGE8, MGAT5, MICAL2, MLLT10, MMP24, MON2, MORF4L1, MPDZ, MPI, MR1, MROH1, MROH8, MRPL48, MSH5, MTA1, MTMR10, MTMR14, MTO1, MYO18A, MYO18B, MYRF, NAA40, NAA60, NAF1, NAP1L1, NAV3, NCF2, NCOA4, NCOA6, NDUFAF5, NDUFB5, NEK1, NEK11, NF2, NFASC, NFATC2, NFATC4, NIN, NIPA2, NIT2, NOLC1, NPC2, NPTN, NR1H3, NRBP2, NRDC, NSUN4, NT5C2, NUCKS1, NUDT13, NUP50, ODF2L, OGDHL, OGFOD2, OS9, OSBPL6, OSBPL7, OXR1, P2RX4, PABPC4, PACRGL, PAFAH1B2, PAIP1, PALLD, PAQR5, PARD3, PARPBP, PATJ, PBRM1, PC, PCGF6, PCNT, PCYT2, PDLIM2, PEG3, PFDN1, PFDN5, PFN2, PGAP2, PGS1, PHF12, PHF13, PHF3, PHF6, PHTF1, PHYH, PI4KA, PICALM, PIGF, PIGK, PIGT, PIK3C2A, PIKFYVE, PLAGL1, PLEC, PLEKHH3, PLGRKT, PLP2, PLPP4, PNISR, PODNL1, POLK, POLL, POLR2G, PPARA, PPARGC1B, PPIA, PPIP5K2, PPM1D, PPM1G, PPP1R12A, PPP2R1B, PPP2R5A, PPP4R1, PPP6C, PPP6R2, PPP6R3, PRC1, PRDM10, PRDM2, PRKCD, PRKDC, PRMT9, PROCA1, PRPS1, PRPSAP2, PSG4, PSMA3, PSMA4, PSMD11, PTK2, PTPN13, PTPN18, PTS, PUM1, PUM2, QKI, QTRT2, RAB31, RAB34, RABGAP1L, RACGAP1, RAD17, RAD51, RAD51C, RAD54L, RAI14, RALGAPA1, RBBP6, RBM27, RBMS2, RBX1, RCOR3, RDM1, REPS1, RETREG3, RGL1, RGP1, RGS19, RIC1, RICTOR, RNF10, RNF14, RNF144A, RNF168, RNF170, RNPS1, ROBO3, RPL21, RPL34, RPN2, RPS12, RPS20, RPS25, RREB1, RRM1, RSPO4, RUFY3, SAE1, SAMD8, SATB1, SBDS, SCAMP1, SCMH1, SCN5A, SEC11A, SEC14L1, SEC31A, SEC31B, SELENOM, SEM1, SEMA3B, SEMA4D, SEMA6C, SENP3, SEPTIN10, SEPTIN4, SERPINA1, SETD4, SETMAR, SF3A3, SF3B1, SH3KBP1, SH3PXD2A, SHROOM1, SIN3B, SKP2, SLC10A7, SLC15A3, SLC15A4, SLC25A13, SLC25A33, SLC25A39, SLC29A1, SLC29A2, SLC2A11, SLC2A8, SLC30A6, SLC35G1, SLC4A7, SLC50A1, SLC7A6, SLC9B2, SLC9D1, SMAD5, SMARCC1, SMARCC2, SMC4, SNAPC5, SNRPB, SNRPN, SNX14, SNX7, SOS1, SOX6, SP140, SPART, SPATA20, SPATA7, SPIN1, SPOP, SPTB, SRM, SRSF5, ST7L, STAG1, STAG2, STAU1, STEAP2, STK25, STRADA, STT3B, STYXL1, SUGCT, SUMF2, SUN3, SVIL, SYNE2, SYT14, SYT7, SYTL1, SYTL2, TAF1B, TARS1, TBCD, TBL1XR1, TCF12, TCF20, TCF4, TEAD1, TECPR1, TENT2, THBS3, TIPIN, TK2, TMEM134, TMEM14B, TMEM185A, TMEM218, TMEM234, TMEM255B, TMEM267, TMLHE, TNC, TNFRSF11B, TNNT1, TNNT2, TNRC6B, TOM1, TPCN2, TPD52L1, TPM1, TPX2, TRA2A, TRAPPC10, TRAPPC6B, TRAPPC8, TRAPPC9, TRERF1, TRIM16, TRIM26, TRIM41, TRIP10, TRIP12, TRRAP, TSPAN4, TTC14, TTC27, TUBB6, TUBD1, TXLNA, TXNL4A, TXNRD2, TXNRD3, UBA2, UBAP1, UBE2C, UBE2G1, UBE2K, UBR5, UGP2, UIMC1, UNC50, UNKL, UQCC1, USP20, USP25, USP3, VAMP1, VAPA, VMP1, VPS29, VPS35L, WASF3, WASHC2A, WDFY3, WDHD1, WDR62, WT1, XPNPEP1, XPNPEP3, XRCC3, XRRA1, YIPF6, YPEL2, YTHDF3, YWHAE, ZBTB14, ZBTB21, ZC3H11A, ZDHHC13, ZDHHC20, ZEB1, ZIM2, ZMAT3, ZMIZ2, ZMYND8, ZNF18, ZNF185, ZNF197, ZNF248, ZNF266, ZNF346, ZNF519, ZNF530, ZNF532, ZNF561, ZNF592, ZNF608, ZNF611, ZNF614, ZNF615, ZNF655, ZNF75A, ZNF774, ZSCAN31, ZWILCH

Column: EMBJ-42-e110496-s019.xlsx-SE_JC-geneSymbol
Caption: or < −0.1, we observed 555 splicing events for 493 transcripts (Fig 5B, Dataset **EV2**)  Dataset EV2  Click here for additional data file
Genes (365): ABCC1, ABI2, ACAD10, ACOT9, ACSL3, ADGRL3, ADSL, AGAP3, AGRN, AHI1, AKAP10, AKIRIN1, AKR1A1, AKR7A2, AMDHD2, ANK1, ANK2, ANKS3, ANXA8L1, AP3M1, APBB2, ARHGAP11B, ARHGAP17, ARIH2, ARRB2, ASPH, ATAD3B, ATG10, ATP11B, ATP2C1, ATP5F1C, ATXN2L, AURKA, AZIN1, BCL11B, BCL2L13, BICRAL, BIN3, BLTP1, BNC2, C1RL, CACNB4, CADPS2, CATSPER1, CCDC169, CCDC18, CCDC7, CCND3, CCNY, CD40, CDC45, CDK7, CEP164, CFAP44, CHCHD7, CHMP4C, CIT, CLOCK, CLSTN1, CNIH3, COL6A3, COMMD7, COP1, COQ9, CTIF, CTNNBIP1, CTSC, CUL9, CYRIB, DBF4, DBI, DCAF17, DDB2, DDHD1, DDX11, DDX31, DEPDC1, DGUOK, DHRS11, DLG1, DMKN, DNAAF11, DNM1, DNMT3B, DPH5, DPY19L2, DROSHA, DTNB, DUSP22, EIF6, ELL2, ELMOD3, EME1, EMSY, ENOX2, EPB41, ETFA, ETV4, EXD2, EXO5, EXOG, FAAP20, FAM131A, FAM135A, FAM169A, FAM76A, FAN1, FANCI, FDPS, FER, FGGY, FHL3, FIS1, FKBP15, FKBP1B, FLNB, FNBP1, FNTA, FOXM1, FOXN2, GCSH, GFPT2, GINS1, GLI1, GLP2R, GNAO1, GNAS, GNPDA2, GOLT1B, GPR157, GPR180, GPSM2, GSDMB, GUF1, HAUS4, HDAC10, HDX, HELQ, HEMK1, HENMT1, HMBS, HMG20B, HSD11B1L, IDE, IFT122, IKBKB, IKZF4, IL4R, INIP, INPP5F, IQGAP3, ITGB4, ITPR1, KIF9, KLF7, LAMP1, LARP4, LAT, LCOR, LIX1L, LRRC23, LYRM1, MAD1L1, MAP2K4, MAP4K4, MAPK8IP3, MAPKAPK5, MARK2, MED14, MED23, MEF2D, METTL27, MFAP3L, MFAP5, MFGE8, MGAT5, MICAL2, MLLT10, MON2, MORF4L1, MPI, MR1, MROH1, MROH8, MTMR10, MTO1, MYO18A, MYO18B, NAF1, NAV3, NCF2, NCOA6, NDUFAF5, NEK1, NF2, NFASC, NIN, NIPA2, NR1H3, NSUN4, NUDT13, NUP50, ODF2L, OGDHL, OGFOD2, OS9, OSBPL6, OXR1, P2RX4, PABPC4, PAQR5, PARD3, PATJ, PBRM1, PC, PCGF6, PCYT2, PDLIM2, PFDN5, PGAP2, PHF3, PI4KA, PICALM, PIGF, PIGK, PIGT, PIK3C2A, PIKFYVE, PLAGL1, PLGRKT, PLPP4, PODNL1, PPARA, PPARGC1B, PPIA, PPIP5K2, PPP2R5A, PPP6C, PRMT9, PRPSAP2, PTPN13, PTPN18, PTS, QTRT2, RAB34, RABGAP1L, RAD51C, RAI14, RALGAPA1, RBBP6, RCOR3, RDM1, REPS1, RETREG3, RGL1, RGS19, RIC1, RICTOR, RNF14, RNF144A, RNF168, RNF170, RNPS1, ROBO3, RREB1, RSPO4, SATB1, SCN5A, SEC31A, SEC31B, SEMA3B, SEMA4D, SERPINA1, SETD4, SH3KBP1, SH3PXD2A, SHROOM1, SIN3B, SKP2, SLC10A7, SLC15A3, SLC15A4, SLC25A33, SLC29A2, SLC2A8, SLC30A6, SLC4A7, SLC50A1, SLC9B2, SMAD5, SMARCC2, SNAPC5, SNX14, SNX7, SOS1, SPART, SPATA7, SPOP, STAG1, STAG2, STAU1, STEAP2, STRADA, STYXL1, SUGCT, SUN3, SVIL, SYT14, SYTL1, SYTL2, TBCD, TBL1XR1, TCF12, TCF20, TMEM185A, TMEM255B, TMEM267, TNC, TNNT1, TNNT2, TNRC6B, TPCN2, TPD52L1, TPM1, TRAPPC9, TRERF1, TRIM16, TRIM26, TRIP10, TRRAP, TSPAN4, TTC27, TUBD1, TXNL4A, TXNRD3, UBE2G1, UGP2, UIMC1, UNKL, USP25, VPS29, VPS35L, WASHC2A, WDFY3, WDR62, WT1, XRCC3, XRRA1, YIPF6, YPEL2, ZBTB14, ZDHHC13, ZEB1, ZIM2, ZMYND8, ZNF266, ZNF519, ZNF530, ZNF532, ZNF561, ZNF592, ZNF608, ZNF611, ZNF615, ZNF75A

Column: EMBJ-42-e110496-s019.xlsx-SE_JCEC-geneSymbol
Caption: or < −0.1, we observed 555 splicing events for 493 transcripts (Fig 5B, Dataset **EV2**)  Dataset EV2  Click here for additional data file
Genes (361): ABCC1, ABI2, ACAD10, ACOT9, ACSL3, ADGRG1, ADGRL3, ADSL, AFTPH, AHI1, AKAP10, AKR7A2, AMDHD2, ANK1, ANK2, ANKS3, ANXA8L1, AP3M1, AP3S1, APBB2, ARHGAP11B, ARHGAP17, ARIH2, ARRB2, ASPH, ATAD3B, ATG10, ATG4D, ATP11B, ATP2C1, ATP5F1C, AZIN1, BARD1, BCL2L13, BICD1, BICRAL, BIN3, BLTP1, BMAL2, BNC2, C1RL, C9orf85, CACNB4, CADPS2, CATSPER1, CCDC169, CCDC18, CCND3, CCNY, CD40, CDC25A, CDC45, CDK7, CEP164, CEP70, CERS4, CFAP44, CHMP4C, CIT, CLSTN1, CNIH3, COMMD7, COP1, COQ9, CTIF, CTNNBIP1, CTSC, CUL9, CYRIB, D2HGDH, DBF4, DCAF17, DDHD1, DDX11, DDX31, DEPDC1, DHRS11, DLG1, DMKN, DNAAF11, DNM1, DNMT3B, DPY19L2, DROSHA, DTNB, DUSP22, EIF6, ELL2, ELMOD3, EME1, EMSY, ENOX2, EPB41, ETFA, ETV4, EXD2, EXO5, FAAP20, FAM131A, FAM135A, FAM169A, FAM76A, FAN1, FDPS, FER, FGFR3, FGGY, FIS1, FKBP15, FLNB, FNBP1, FNTA, GAPVD1, GCSH, GFPT2, GINS1, GLI1, GLP2R, GNAO1, GNAS, GNPDA2, GOLT1B, GSDMB, GUF1, H2AZ2, HAUS4, HDAC10, HDX, HELQ, HEMK1, HENMT1, HM13, HMBS, HMG20B, HPS1, IDE, IFT122, IKBKB, IKZF4, IL4R, INIP, INPP5F, IQGAP3, ITPR1, JKAMP, KCNC4, KLF7, LARP4, LAT, LETMD1, LIPT1, LIX1L, LRRC23, LRRCC1, MAD1L1, MAP2K4, MAP4K4, MAPK8IP3, MAPKAPK5, MARK2, MED14, MED23, MEF2D, MEIS1, METTL27, MFAP3L, MFAP5, MFGE8, MGAT5, MICAL2, MLLT10, MON2, MORF4L1, MPI, MR1, MROH1, MROH8, MTMR10, MTO1, MYO18A, MYO18B, NAF1, NAV3, NCF2, NCOA6, NDUFAF5, NEK1, NEK11, NFASC, NIN, NR1H3, NSUN4, ODF2L, OGDHL, OGFOD2, OS9, OSBPL6, OXR1, P2RX4, PALLD, PAQR5, PARD3, PATJ, PBRM1, PC, PCGF6, PCYT2, PDLIM2, PFDN5, PGAP2, PI4KA, PICALM, PIGF, PIGK, PIGT, PIK3C2A, PIKFYVE, PLAGL1, PLEC, PLGRKT, PLPP4, PPARGC1B, PPIA, PPIP5K2, PPP2R5A, PPP6C, PRKCD, PRMT9, PRPSAP2, PTPN13, PTPN18, PTS, QKI, RAB34, RABGAP1L, RAD51, RAD51C, RAI14, RALGAPA1, RBBP6, RBM27, RCOR3, RDM1, REPS1, RETREG3, RGL1, RGS19, RIC1, RICTOR, RNF14, RNF168, RNF170, RNPS1, ROBO3, RSPO4, SAMD8, SATB1, SCN5A, SEC31A, SEC31B, SEM1, SEMA3B, SEMA4D, SEPTIN4, SERPINA1, SETD4, SETMAR, SH3KBP1, SH3PXD2A, SHROOM1, SIN3B, SLC10A7, SLC15A3, SLC15A4, SLC25A33, SLC29A1, SLC29A2, SLC2A11, SLC2A8, SLC30A6, SLC35G1, SLC4A7, SLC50A1, SLC9B2, SMAD5, SMARCC2, SNAPC5, SNX14, SNX7, SOS1, SOX6, SPART, SPATA7, SPTB, STAG1, STAG2, STAU1, STEAP2, STRADA, STYXL1, SUGCT, SYT7, SYTL2, TBL1XR1, TCF12, TCF20, TK2, TMEM185A, TMEM255B, TMEM267, TNC, TNFRSF11B, TNNT1, TNNT2, TNRC6B, TPCN2, TPD52L1, TPM1, TRAPPC9, TRERF1, TRIM16, TRRAP, TSPAN4, TTC27, TXNL4A, TXNRD3, UBE2G1, UBE2K, UGP2, UIMC1, UNKL, USP25, VPS29, VPS35L, WASHC2A, WDFY3, WDR62, WT1, XPNPEP3, XRCC3, XRRA1, YIPF6, YPEL2, ZBTB14, ZDHHC13, ZDHHC20, ZEB1, ZIM2, ZMYND8, ZNF185, ZNF266, ZNF519, ZNF530, ZNF532, ZNF561, ZNF592, ZNF608, ZNF611, ZNF614, ZNF615, ZNF75A

Column: EMBJ-42-e110496-s019.xlsx-MXE_JC-geneSymbol
Caption: or < −0.1, we observed 555 splicing events for 493 transcripts (Fig 5B, Dataset **EV2**)  Dataset EV2  Click here for additional data file
Genes (203): ACTR10, AGER, AKIRIN1, ALKBH6, ANP32E, ANXA5, AP1G1, AP2S1, ARHGAP8, ASNSD1, ATP6V1H, ATXN3, ATXN7, BANP, BARD1, BAX, BMAL2, BOK, BRD8, C11orf58, CACNB1, CAPRIN2, CBFA2T2, CCDC62, CCNI, CD44, CDC27, CDK4, CEP192, CHD1L, CLNS1A, CLPTM1, CMIP, COP1, COQ6, COX5A, CSNK1D, CYRIB, DAP3, DDX21, DDX42, DDX49, DENND1A, DENND4B, DLG1, DLST, DNMT3B, DPM2, DYNC1LI2, EDIL3, EEF1AKMT2, EEF1D, EGLN2, EIF2AK1, EIF2D, EIF4A1, EIF4G1, EIF4G3, ELF4, EMC1, EMC7, EPB41, EPB41L5, ERCC2, ETFA, FOXK2, GCSH, GPHN, H2AZ2, HDAC10, HDAC11, HERPUD2, HMGN2, HNRNPM, HP1BP3, HSD11B1L, IDE, IFT74, INTS14, INTS2, ITGA7, ITGB1, ITGB5, KANSL1L, KARS1, KGD4, KHDRBS1, KIAA0232, LATS1, LDHA, LEPROTL1, LETMD1, LIN37, LPGAT1, LTBR, MAP4, MARK3, MED4, MELK, METTL8, METTL9, MMP24, MRPL48, MTMR14, MYO18A, NAA60, NAP1L1, NAV3, NDUFB5, NF2, NIT2, NPC2, NPTN, NRDC, NUCKS1, PAFAH1B2, PALLD, PARPBP, PBRM1, PDLIM2, PFDN1, PGS1, PHF13, PHF3, PHTF1, PHYH, POLK, POLR2G, PPM1G, PPP1R12A, PPP4R1, PPP6R3, PRDM2, PRKDC, PRPS1, PSG4, PSMA3, PSMA4, PSMD11, PTK2, PUM2, RAB31, RAD17, RBMS2, RBX1, RGP1, RNF10, RPL21, RPN2, RPS12, RPS20, RRM1, RUFY3, SAE1, SCAMP1, SCMH1, SEC11A, SEC31A, SEMA6C, SENP3, SLC7A6, SLC9D1, SMARCC1, SNRPN, SP140, SPIN1, SRM, ST7L, STAG1, STAU1, STK25, STT3B, TEAD1, TECPR1, TENT2, TIPIN, TMEM14B, TMLHE, TNNT2, TOM1, TPM1, TPX2, TRAPPC10, TRAPPC8, TRAPPC9, TUBB6, TUBD1, TXLNA, UBA2, UBAP1, UBE2C, UQCC1, USP3, VAPA, VMP1, WASF3, YTHDF3, YWHAE, ZC3H11A, ZNF346, ZNF532, ZNF561, ZNF774

Column: EMBJ-42-e110496-s019.xlsx-MXE_JCEC-geneSymbol
Caption: or < −0.1, we observed 555 splicing events for 493 transcripts (Fig 5B, Dataset **EV2**)  Dataset EV2  Click here for additional data file
Genes (185): ACTR10, ACTR3, AKT3, ALKBH6, ANAPC10, ANP32E, ANXA5, AP1G1, AP2S1, ASNSD1, ATP9B, ATXN3, BMAL2, C11orf58, CACNB1, CBX5, CCDC62, CCDC66, CCDC88A, CCNI, CD44, CDC27, CENPN, CHN1, CLNS1A, CNOT8, COP1, COX5A, COX6C, CRIM1, CSGALNACT2, CTDSPL2, DAP3, DDX42, DDX49, DENND1A, DLG1, DLST, DNMT3B, EDIL3, EIF2AK1, EIF2D, EIF4G1, ELF4, EMC1, EMC7, ENTPD6, ERCC2, ETFA, FADS3, FAM120B, FRMD8, GCSH, GIPC1, GLCCI1, GMPPB, GPHN, GTF3C2, GUCD1, H2AZ2, HERPUD2, HMGN2, HNRNPA2B1, HP1BP3, HSD11B1L, IDE, IFT74, IL6ST, INTS2, IQGAP1, ITGB1, ITGB5, KARS1, KGD4, KHDRBS3, LARP7, LEPROTL1, LETMD1, LONP2, LTBR, MARK3, MDM2, MED4, METTL9, MPDZ, MRPL48, NAP1L1, NAV3, NCOA4, NDUFB5, NF2, NIT2, NPC2, NRDC, NT5C2, NUCKS1, PACRGL, PAFAH1B2, PAIP1, PARPBP, PBRM1, PDLIM2, PFDN1, PFDN5, PHF12, PHF13, PHYH, PIKFYVE, PLP2, POLK, POLL, POLR2G, PPM1D, PPP2R1B, PPP6R3, PRC1, PRKDC, PRPS1, PSG4, PSMA3, PSMA4, PSMD11, PTK2, PUM2, RAB31, RACGAP1, RAD54L, RBMS2, RBX1, RGP1, RNF10, RPL21, RPL34, RPN2, RPS12, RPS20, RPS25, RUFY3, SAE1, SBDS, SEC11A, SEMA6C, SENP3, SEPTIN10, SF3A3, SLC25A13, SLC7A6, SMARCC1, SMC4, SNRPN, SRM, ST7L, STAU1, SUMF2, TAF1B, TARS1, TEAD1, TENT2, THBS3, TIPIN, TMEM14B, TNNT2, TOM1, TPM1, TPX2, TRAPPC10, TRAPPC9, TRIP12, UBA2, UBAP1, UBE2G1, UQCC1, USP3, VAPA, VMP1, WASF3, WDHD1, XPNPEP1, YTHDF3, YWHAE, ZC3H11A, ZMAT3, ZNF561, ZSCAN31, ZWILCH

Column: EMBJ-42-e110496-s019.xlsx-RI_JC-geneSymbol
Caption: or < −0.1, we observed 555 splicing events for 493 transcripts (Fig 5B, Dataset **EV2**)  Dataset EV2  Click here for additional data file
Genes (25): ABCA7, ADARB1, ATAT1, ATXN2L, BICD2, CLTCL1, DDX47, DSN1, ELP5, GADD45B, HSD11B1L, HTT, KANSL2, SEC14L1, SELENOM, SF3B1, SRSF5, TCF4, TMEM234, TXNRD2, UNC50, USP20, VAMP1, WDR62, ZNF248

Column: EMBJ-42-e110496-s019.xlsx-RI_JCEC-geneSymbol
Caption: or < −0.1, we observed 555 splicing events for 493 transcripts (Fig 5B, Dataset **EV2**)  Dataset EV2  Click here for additional data file
Genes (26): ADARB1, ATAT1, CLTCL1, CTNNB1, ELP5, FAM219B, GADD45B, GLYR1, HSD11B1L, IL1B, KANSL2, KRIT1, MED1, NRBP2, OSBPL7, PNISR, SEC14L1, SF3B1, SRSF5, TMEM234, TRA2A, TTC14, UNC50, USP20, VAMP1, ZBTB21

Column: EMBJ-42-e110496-s019.xlsx-A3SS_JC-geneSymbol
Caption: or < −0.1, we observed 555 splicing events for 493 transcripts (Fig 5B, Dataset **EV2**)  Dataset EV2  Click here for additional data file
Genes (46): ABCC5, AFDN, AGFG1, ANK1, APC2, ATP10D, ATP7B, CASP8, CD34, CDC27, CHD2, COBLL1, CTNNB1, CYP2R1, DALRD3, DGCR2, DNM1, DRC11, GMPPA, GOLGB1, HLTF, HNRNPA2B1, LMBR1L, MARF1, MARK3, MSH5, MTA1, MYRF, NFATC2, NOLC1, PEG3, PFN2, PHF6, PPP6R2, SERPINA1, SLC25A13, SLC25A39, SNRPB, SYNE2, TMEM218, TRIM41, UBR5, ZMIZ2, ZNF18, ZNF197, ZNF655

Column: EMBJ-42-e110496-s019.xlsx-A3SS_JCEC-geneSymbol
Caption: or < −0.1, we observed 555 splicing events for 493 transcripts (Fig 5B, Dataset **EV2**)  Dataset EV2  Click here for additional data file
Genes (51): ABCC5, AFDN, AGFG1, ANK1, APC2, ATP10D, ATP7B, BCLAF1, BLM, CASP8, CCDC74A, CD34, CDC16, CDC27, CHD2, COBLL1, CTNNB1, CYP2R1, DALRD3, DFFB, DGCR2, DNM1, DRC11, GMPPA, GOLGB1, HLTF, HNRNPA2B1, LMBR1L, MARF1, MARK3, MSH5, MTA1, MYRF, NFATC2, NOLC1, PEG3, PFN2, PHF6, PPP6R2, PROCA1, SERPINA1, SLC25A13, SLC25A39, SNRPB, SYNE2, TMEM218, TRIM41, UBR5, ZNF18, ZNF197, ZNF655

Column: EMBJ-42-e110496-s019.xlsx-A5SS_JC-geneSymbol
Caption: or < −0.1, we observed 555 splicing events for 493 transcripts (Fig 5B, Dataset **EV2**)  Dataset EV2  Click here for additional data file
Genes (16): ATG4D, BOC, CDK11A, DHX29, IFI6, NAA40, NF2, NFATC4, PCNT, PLEKHH3, PRDM10, PUM1, SPATA20, TMEM134, TPM1, TRAPPC6B

Column: EMBJ-42-e110496-s019.xlsx-A5SS_JCEC-geneSymbol
Caption: or < −0.1, we observed 555 splicing events for 493 transcripts (Fig 5B, Dataset **EV2**)  Dataset EV2  Click here for additional data file
Genes (21): ADARB1, ADD1, AKR1E2, ATG4D, BOC, CCNT2, CDK11A, DHX29, HPCAL1, IFI6, LIN54, NF2, NFATC4, PCNT, PLEKHH3, PRDM10, PUM1, SPATA20, TMEM134, TPM1, TRAPPC6B

Column: EMBJ-42-e110496-s024.xlsx-MCODE-Symbol
Caption: adaptive immune system, MYC activation, and others for protein–protein interaction networks (Fig 7B, Dataset **EV13**)  Dataset EV13  Click here for additional data file
Genes (161): ABCC1, ABCC5, ACTR10, ACTR3, ADD1, ADSL, ANAPC10, AP1G1, AP3M1, AP3S1, ARIH2, ARRB2, ATP2C1, ATP7B, ATXN2L, ATXN3, BARD1, BIN3, BRD8, CD44, CDC16, CDC27, CDC45, CDK4, CENPN, CEP164, CEP192, CEP70, CHD1L, CIT, CNOT8, COP1, CSNK1D, DDX11, DENND1A, DGUOK, DHX29, DLG1, DROSHA, DSN1, DUSP22, DYNC1LI2, EEF1D, EIF4A1, EIF4G1, EIF4G3, EME1, ERCC2, EXD2, FAAP20, FAN1, FANCI, FLNB, FNBP1, FOXM1, GAPVD1, GMPPB, HAUS4, HDAC10, HLTF, HMG20B, HNRNPA2B1, HTT, IFT122, IKBKB, IL1B, IL4R, IQGAP1, IQGAP3, ITGB1, KHDRBS1, LAMP1, LATS1, LIN54, LMBR1L, MAD1L1, MAP2K4, MDM2, MED1, MED14, MED23, MEF2D, MELK, MORF4L1, MTA1, MTMR14, MYO18A, NCOA6, NF2, NFATC2, NT5C2, NUP50, P2RX4, PAIP1, PARPBP, PBRM1, PCNT, PFDN5, PGAP2, PI4KA, PICALM, PIGK, PIGT, PIK3C2A, PIKFYVE, PLEC, POLK, POLR2G, PPARA, PPIA, PPIP5K2, PPP1R12A, PPP2R5A, PPP6R3, PRKCD, PRKDC, PSMA3, PSMA4, PSMD11, PUM1, PUM2, QKI, RAB31, RAB34, RAD17, RAD51, RAD51C, RGP1, RIC1, RICTOR, RNF14, RRM1, SEC31A, SEC31B, SIN3B, SKP2, SLC29A1, SLC4A7, SMARCC1, SMARCC2, STAG1, STAG2, STAU1, STK25, STYXL1, TBL1XR1, TCF4, TIPIN, TK2, TPCN2, TRAPPC10, TRAPPC8, TRIP12, TRRAP, UBR5, UIMC1, USP3, VPS29, WT1, XRCC3, ZWILCH

Column: EMBJ-42-e110496-s010.xlsx-MCODE-Symbol
Caption: networks were enriched in mitotic centrosomes, membrane trafficking, and notch signaling (Fig 6F, Dataset **EV10**)  Dataset EV10  Click here for additional data file
Genes (143): ACOX3, ALMS1, ANAPC10, ARHGEF2, ARHGEF7, ARID1B, ARL1, ARPC2, BAZ1A, BMAL1, CARD8, CBLB, CD8A, CEP162, CEP72, CIT, CKAP5, CLK1, CNTRL, COP1, CREBBP, DIMT1, DUSP22, EIF2S2, EIF2S3, EIF3A, EIF3H, EIF4A2, EIF4E2, EIF4G1, EPHB6, EPS15, EWSR1, FAU, FBXL20, FCHO1, FIP1L1, FNBP1, FYN, GAK, GNPAT, GOLGA4, GRB2, HACE1, HAUS1, HAUS4, HAUS6, HDAC5, HERC1, KDM3B, KLHL2, KLHL20, KMT5B, LARP4B, LCP2, LMBR1L, LSM14A, MCRS1, MIB2, MLH3, MPV17, MRE11, MTA1, MTA3, MYCBP2, MYO5A, NAA25, NCOR2, NOP53, NR2C2, OPTN, OSBPL3, OSBPL9, OTUD4, PACSIN2, PER1, PER2, PIF1, PIK3C2A, PIK3R2, PITPNM2, PLSCR1, PMS1, PRRC2A, PRRC2C, PSMA7, PTCD3, PTCH2, PTPRC, PYHIN1, R3HDM2, RABGAP1, RAD18, RAD51, RAD51D, RAD52, RBBP8, RBL1, RBL2, RCBTB1, RCBTB2, REL, RHOT1, RNF138, RPL30, RPS2, RPSA, RSKR, RUNX1, SAFB, SAFB2, SDCCAG8, SFI1, SMARCC1, SPHK2, STX16, STYXL1, TAF4, TARS2, TCF4, TEFM, TLE3, TLE4, TMEM67, TNKS, TPM4, TUBGCP6, TXK, UBAP2L, UBE2J2, UBE3B, ULK1, ULK2, USP15, USP4, UTP20, UTP4, VAV1, VIRMA, VPS51, YEATS2, ZAP70, ZMYND8
